Paper: PMC13702538
Source: Rummagene, which extracts columns of genes from supplementary tables. Genes are given as human symbols even where the study used another organism, and not in the table's order.

Column: v1.xml-Table_6-Alteration
Genes (5): ERBB3, GNAS, IDH1, KRAS, TP53
